Paper: PMC10312541
Gene lists read by software from the paper's tables and supplementary files (Rummagene). Names were converted to human gene symbols, whatever the organism studied; row order is not kept.

Column: media-4.csv--Unnamed_2
Genes (94): LNPK MRPL43 S100A4 ASAP3 PLXDC2 CNBP EIF1AX RCN1 MEN1 SIRPG NIPBL DDX56 PRKCA SULF1 NUP98 ALOX5AP ATL2 RASA1 ECD DNAH1 SUN1 ELOVL1 PDPK1 TMEM170A TPR ARRDC3 TRMO PML TMEM147 STARD10 SMARCA4 NPM1 NRM ARID4A CPEB2 RANBP2 BDH1 CARD8 HNRNPU PSMC1 LMNB1 NEMP1 NHS DIAPH3 SCFD2 MYCBP2 KAT8 NSDHL CTDNEP1 ATP9A ST8SIA6 SPAST MSH2 DAZAP1 SYNGAP1 LIMCH1 RB1 SEPTIN7 ERN1 CTRL ELF2 SCHIP1 PPP2R3A TEN1 GOLGA1 TP53 RTN2 TCP1 LY9 BANF1 RAB40B PIN1 ADK HDAC3 ARHGAP18 NDE1 TOR1AIP1 RFX7 FHL1 NDC1 LEMD3 STK11 PTEN POMGNT2 FAR1 PPFIBP1 HSFX1 CHST14 NUP153 CAMSAP2 CTCF LMNA RPL22 NF2
